Gene lists read by software from the paper's tables and supplementary files (Rummagene). Names were converted to human gene symbols, whatever the organism studied; row order is not kept.

Genes (7): CHMP4A EEF2 GABARAP GAPDH HSPA5 PEA15 TP53
Column: KBIE_12_1985818.nxml--Gene_Name
Caption: method, and all primers were synthesized by Guangzhou Rui Bo Biological Technology (Guangzhou, China) (**Table 1**)  Primer sequences used for qRT-PCR in this studyEEF2GABARAPHSPA5PEA15TP53CHMP4AGAPDH

Paper: PMC8810042
